Paper: PMC12485672
Gene lists read by software from the paper's tables and supplementary files (Rummagene). Names were converted to human gene symbols, whatever the organism studied; row order is not kept.

Column: CAS-116-2819-s001.xlsx-TABLE_S1-Table_S1_List_of_145_cancer-related_genes_included_in_Rapid-Neo
Genes (15): ABL1, ARID2, BRCA1, CDKN2A, EGFR, FANCD2, GNAQ, JAK2, MAP2K4, MTOR, NPM1, PDGFRB, RAC1, SMAD4, TSC1

Column: CAS-116-2819-s001.xlsx-TABLE_S1-Unnamed_1
Genes (15): ACTN4, ASXL1, BRCA2, CHEK2, ENO1, FANCE, GNAS, JAK3, MAP3K1, MYC, NRAS, PIK3CA, RAC2, SMARCA4, TSC2

Column: CAS-116-2819-s001.xlsx-TABLE_S1-Unnamed_2
Genes (15): AKT1, ATM, BRIP1, CREBBP, EP300, FBXW7, GRIN2A, KDM6A, MAP3K4, MYCN, NRG1, PIK3R1, RAD51C, SMARCB1, VHL

Column: CAS-116-2819-s001.xlsx-TABLE_S1-Unnamed_3
Genes (15): AKT2, ATRX, CARD11, CRKL, EPCAM, FGFR1, HRAS, KDR, MDM2, MYD88, NT5C2, PIK3R2, RAF1, SMO, WT1

Column: CAS-116-2819-s001.xlsx-TABLE_S1-Unnamed_4
Genes (15): AKT3, AXIN1, CCND1, CSF1R, ERBB2, FGFR2, IDH1, KEAP1, MDM4, NF1, NTRK1, PMS2, RB1, SPOP, XPC

Column: CAS-116-2819-s001.xlsx-TABLE_S1-Unnamed_5
Genes (14): ALK, AXL, CD274, CTNNB1, ERBB3, FGFR3, IDH2, KIT, MED12, NF2, NTRK2, POLD1, RET, SRC

Column: CAS-116-2819-s001.xlsx-TABLE_S1-Unnamed_6
Genes (14): APC, BAP1, CD79B, CUL3, ERBB4, FGFR4, IGF1R, KMT2D, MET, NFE2L2, NTRK3, POLE, RHOA, STAT3

Column: CAS-116-2819-s001.xlsx-TABLE_S1-Unnamed_7
Genes (14): AR, BARD1, CDH1, DDR2, ESR1, FH, IGF2, KRAS, MLH1, NOTCH1, PALB2, PRKCI, ROS1, STK11

Column: CAS-116-2819-s001.xlsx-TABLE_S1-Unnamed_8
Genes (14): ARAF, BCL2L11, CDK12, DNMT3A, EZH2, FLT3, IL7R, MAP2K1, MSH2, NOTCH2, PBRM1, PTCH1, SETBP1, TERT

Column: CAS-116-2819-s001.xlsx-TABLE_S1-Unnamed_9
Genes (14): ARID1A, BRAF, CDK4, ECT2L, FANCA, GNA11, JAK1, MAP2K2, MSH6, NOTCH3, PDGFRA, PTEN, SETD2, TP53

Column: CAS-116-2819-s001.xlsx-TABLES_S2-Table_S2_Cumulative_number_of_each_detected_genetic_alteration_in_lung_cancer_patients_N_100
Genes (49): APC, ARID1A, ARID2, ATM, ATRX, BRAF, BRCA1, CDKN2A, CREBBP, CTNNB1, CUL3, DNMT3A, ECT2L, EGFR, EP300, ERBB2, ERBB3, ERBB4, FANCD2, FBXW7, FGFR2, KEAP1, KIT, KMT2D, KRAS, MAP2K1, MAP3K1, MET, MSH6, MTOR, MYCN, NF1, NF2, NFE2L2, PBRM1, PIK3CA, PTEN, RAD51C, RB1, RET, SETD2, SMAD4, SMARCA4, SMARCB1, STAT3, STK11, TP53, TSC1, WT1

Column: CAS-116-2819-s001.xlsx-TABLES_S2-Unnamed_2
Genes (39): AKT2, AKT3, AR, ARAF, BRAF, CARD11, CCND1, CD274, CDK4, CRKL, CTNNB1, DDR2, EGFR, ERBB2, EZH2, FGFR1, FGFR3, FGFR4, GNAS, HRAS, JAK2, KDR, KIT, KRAS, MDM2, MET, MTOR, MYC, MYCN, NFE2L2, NTRK1, PDGFRA, PDGFRB, PIK3CA, PRKCI, RAC1, RET, SMO, SRC
